Paper: PMC3665237
Source: Rummagene, which extracts columns of genes from supplementary tables. Genes are given as human symbols even where the study used another organism, and not in the table's order.

Column: JAMC2013-617243.nxml--ProbeID
Caption: and NCK1 were found upregulated in the 3 immune related pathways as listed in **Table 3**  Upregulated genes in T-cell receptor signaling pathway, B-cell receptor signaling pathway, and natural killer cell mediated cytotoxicityNfatc2NFATC3CANVAV2Nck1GSK3BNFATC2Gsk3b
Genes (5): NUP214, NFATC3, VAV2, NFATC2, GSK3B
